Paper: PMC9915812
Gene lists read by software from the paper's tables and supplementary files (Rummagene). Names were converted to human gene symbols, whatever the organism studied; row order is not kept.

Column: media-2.xlsx-S8_GWAS_49IndependentVariants_M-Unnamed_15
Caption: and 3-way combined call GWAS in UKBB, generated Supplementary Figure S2 and S6, prepared **Supplementary Table S17**
Genes (34): RTTN, JARID2, IL27, TP53, BTN2A2, HLA-DPA1, GRM1, HSPA1A, ATM, EOMES, PRKAR1A, ZKSCAN4, MYB, AGER, SP140, HLA-A, ERAP2, KLF8, TAPBP, S1PR1, LPP, MSC, HLA-B, TNFSF8, CSMD1, CENPU, MAD1L1, CENPQ, AMER1, SCML4, HEATR3, CENPW, LILRA1, TADA2B

Column: media-2.xlsx-S10_GWAS_StratifyCellFraction_F-Unnamed_1
Caption: and 3-way combined call GWAS in UKBB, generated Supplementary Figure S2 and S6, prepared **Supplementary Table S17**
Genes (32): JARID2, ZKSCAN4, SCML4, AGER, HLA-A, RTTN, EOMES, SP140, CENPQ, CENPW, HEATR3, MAD1L1, CENPU, TNFSF8, TP53, TADA2B, S1PR1, LPP, MSC, ATM, CSMD1, GRM1, LILRA1, AMER1, TAPBP, KLF8, ERAP2, MYB, PRKAR1A, HSPA1A, IL27, BTN2A2

Column: media-2.xlsx-S16_GWAS_OpenTargets-Unnamed_1
Caption: and 3-way combined call GWAS in UKBB, generated Supplementary Figure S2 and S6, prepared **Supplementary Table S17**
Genes (23): ATM, TADA2B, CENPU, MYB, HLA-A, TAPBP, RTTN, AGER, SP140, HEATR3, EOMES, LPP, HLA-DPA1, MSC, MAD1L1, ZKSCAN4, CENPQ, CENPW, SCML4, PRKAR1A, HSPA1A, IL27, TNFSF8

Column: media-2.xlsx-S18_AllelicShift_44IndependentV-Unnamed_6
Caption: and 3-way combined call GWAS in UKBB, generated Supplementary Figure S2 and S6, prepared **Supplementary Table S17**
Genes (15): BRWD3, GPC3, ZFX, SATL1, SMC1A, XPNPEP2, ASB9, HTR2C, RPS4X, P2RY8, ARHGAP6, PJA1, CLCN4, NDUFB11, IL1RAPL2

Column: media-2.xlsx-S19_AllelicShift_CodingVariants-Unnamed_9
Caption: and 3-way combined call GWAS in UKBB, generated Supplementary Figure S2 and S6, prepared **Supplementary Table S17**
Genes (44): GAB3, VSIG4, ZBTB33, TRO, USP27X, P2RY8, HEPH, RTL5, CCDC22, AR, HCFC1, MAP7D3, TEX13D, WAS, LOC101059915, RPL10, ATP7A, PJA1, EDA2R, P2RY10, ZXDA, FANCB, CCNB3, TMEM187, ETDA, SPIN2A, ITIH6, C1GALT1C1, POF1B, PLXNA3, PHKA1, ARHGEF9, SAGE1, MTMR8, SPIN3, CITED1, UTP14A, ADGRG4, FAM236C, UBA1, CENPVL3, STK26, KLF8, RTL3
